Paper: PMC5646954
Gene lists read by software from the paper's tables and supplementary files (Rummagene). Names were converted to human gene symbols, whatever the organism studied; row order is not kept.

Column: mmr-16-04-3769.nxml--Unnamed_1
Caption: significantly upregulated gene and mannose-P-dolichol utilization defect 1 was the most significantly downregulated gene (**Table II**)  Significantly dysregulated genes in Parkinson's diseaseGene symbolRIPK4CCL24PDPK1GPR173GPR68KIAA1199ITIH3C22orf26UCHL1MYOZ1MPDU1NUP43PRKACBZMYM1ALG3ATP8A1FECHC17orf68TXLNAODZ1
Genes (19): ALG3, ATP8A1, CCL24, CEMIP, CTC1, FECH, GPR173, GPR68, ITIH3, MPDU1, MYOZ1, NUP43, PDPK1, PRKACB, RIPK4, TENM1, TXLNA, UCHL1, ZMYM1
